Paper: PMC7069723
Source: Rummagene, which extracts columns of genes from supplementary tables. Genes are given as human symbols even where the study used another organism, and not in the table's order.

Column: elife-54224-supp2.xlsx-Phosphoscan_Raw_Detail-Unnamed_11
Caption: WT mice (p<0.05; fold change >1.5), as indicated by a volcano plot (Figure 4B; **Supplementary file 2**)  Details of the results of pTyr analysis
Genes (37): DAPK1, KDR, GSK3B, CSNK2A1, INSR, YES1, MAP2K4, CSK, PTPRZ1, PTPN1, LYN, CSF1R, PTK2, JAK2, PRKACA, PIK3CA, HIPK2, FGFR2, UBASH3B, EGFR, PDGFRB, DUSP2, PTPN2, GRK1, EPM2A, PPP2CA, PRKCB, PTPRC, ITK, PTPRB, CILK1, FRK, PTPRA, WEE2, DYRK3, CDK5, ERBB2

Column: elife-54224-supp2.xlsx-Phosphoscan_Raw_Detail-Unnamed_12
Caption: WT mice (p<0.05; fold change >1.5), as indicated by a volcano plot (Figure 4B; **Supplementary file 2**)  Details of the results of pTyr analysis
Genes (25): CDH1, CTNNB1, SHC1, PIK3R1, DAPK1, MTUS2, STAT3, BAG6, GAB1, PIK3C2A, INPP5D, IQSEC1, ARC, KPNA1, RHOA, PLCG1, PTPN6, TCF4, CSK, KPNA2, GRB2, RASA1, INSR, NCK2, CRK

Column: elife-54224-supp2.xlsx-Sorted_P_0_05_FC_1_5_SYNGO-TOTAL; elife-54224-supp2.xlsx-Sorted_P_0_05_FC_1_5_SYNGO-TOTAL_1
Caption: WT mice (p<0.05; fold change >1.5), as indicated by a volcano plot (Figure 4B; **Supplementary file 2**)  Details of the results of pTyr analysis
Genes (48): CACNG2, CACNA1A, DLG2, NCK2, RPL7, VAV3, TMEM121B, GIT1, PCDHA4, SHANK1, APLP2, DLGAP2, GOLIM4, ANKS1B, IRS2, CNKSR2, CPNE3, PGAM1, APP, KATNAL1, TMEM132A, SRCIN1, ADAMTS2, ARAP2, FAM81A, SFPQ, STMN3, GRIN2B, SHANK2, LRRTM3, SYT11, CDKL5, DENND2B, PRICKLE2, NETO1, SYNGAP1, ABL2, SKAP2, SIRPA, GRIN2A, BSN, SACS, NTRK3, APLP1, SLC17A6, DLGAP4, MEGF10, PIGB

Column: elife-54224-supp2.xlsx-Sorted_P_0_05_FC_1_5_SYNGO-UP; elife-54224-supp2.xlsx-Sorted_P_0_05_FC_1_5_SYNGO-UP_1
Caption: WT mice (p<0.05; fold change >1.5), as indicated by a volcano plot (Figure 4B; **Supplementary file 2**)  Details of the results of pTyr analysis
Genes (24): APP, PGAM1, GOLIM4, BSN, SLC17A6, LRRTM3, SRCIN1, IRS2, CPNE3, TMEM121B, APLP1, KATNAL1, SYT11, PCDHA4, CACNA1A, SFPQ, SKAP2, APLP2, NCK2, VAV3, TMEM132A, RPL7, NRXN1, STMN3

Column: elife-54224-supp2.xlsx-Sorted_P_0_05_FC_1_5_SYNGO-DOWN; elife-54224-supp2.xlsx-Sorted_P_0_05_FC_1_5_SYNGO-DOWN_1
Caption: WT mice (p<0.05; fold change >1.5), as indicated by a volcano plot (Figure 4B; **Supplementary file 2**)  Details of the results of pTyr analysis
Genes (26): FAM81A, PIGB, DLG2, ABL2, DLGAP4, PRICKLE2, LRRTM3, CACNG2, ARAP2, MEGF10, NTRK3, GRIN2A, SACS, NETO1, CNKSR2, GRIN2B, ADAMTS2, GIT1, ANKS1B, SHANK2, DLGAP2, CDKL5, SHANK1, DENND2B, SYNGAP1, SIRPA

Column: elife-54224-supp2.xlsx-Sorted_P_0_05_FC_1_5_SYNGO-TOTAL_SYN
Caption: WT mice (p<0.05; fold change >1.5), as indicated by a volcano plot (Figure 4B; **Supplementary file 2**)  Details of the results of pTyr analysis
Genes (28): ANKS1B, ERBIN, GIT1, LRRTM3, SLC17A6, SYNGAP1, CNKSR2, DLG2, CDKL5, NETO1, GRIN2A, DLGAP4, NRXN1, NTRK3, SRCIN1, CACNA1A, SHANK2, GRIN2B, SHANK1, BSN, APP, RPL7, DLGAP2, ABL2, EPHA4, SFPQ, CACNG2, SYT11

Column: elife-54224-supp2.xlsx-Sorted_P_0_05_FC_1_5_SYNGO-TOTAL_PRE
Caption: WT mice (p<0.05; fold change >1.5), as indicated by a volcano plot (Figure 4B; **Supplementary file 2**)  Details of the results of pTyr analysis
Genes (10): EPHA4, GRIN2A, GRIN2B, CACNA1A, SYT11, RPL7, SLC17A6, BSN, ANKS1B, APP

Column: elife-54224-supp2.xlsx-Sorted_P_0_05_FC_1_5_SYNGO-TOTAL_POST
Caption: WT mice (p<0.05; fold change >1.5), as indicated by a volcano plot (Figure 4B; **Supplementary file 2**)  Details of the results of pTyr analysis
Genes (19): RPL7, ANKS1B, DLGAP4, CACNG2, ERBIN, GRIN2A, GRIN2B, SYT11, SHANK1, GIT1, CDKL5, SYNGAP1, DLG2, EPHA4, SHANK2, ABL2, NETO1, CNKSR2, LRRTM3

Column: elife-54224-supp2.xlsx-Sorted_P_0_05_FC_1_5_SYNGO-UP_SYN
Caption: WT mice (p<0.05; fold change >1.5), as indicated by a volcano plot (Figure 4B; **Supplementary file 2**)  Details of the results of pTyr analysis
Genes (11): BSN, SFPQ, APP, SLC17A6, LRRTM3, RPL7, EPHA4, SRCIN1, CACNA1A, SYT11, NRXN1

Column: elife-54224-supp2.xlsx-Sorted_P_0_05_FC_1_5_SYNGO-UP_PRE
Caption: WT mice (p<0.05; fold change >1.5), as indicated by a volcano plot (Figure 4B; **Supplementary file 2**)  Details of the results of pTyr analysis
Genes (9): RPL7, NRXN1, BSN, SRCIN1, CACNA1A, SLC17A6, EPHA4, APP, SYT11

Column: elife-54224-supp2.xlsx-Sorted_P_0_05_FC_1_5_SYNGO-DOWN_SYN
Caption: WT mice (p<0.05; fold change >1.5), as indicated by a volcano plot (Figure 4B; **Supplementary file 2**)  Details of the results of pTyr analysis
Genes (18): LRRTM3, SYNGAP1, SHANK1, NETO1, GRIN2B, CDKL5, GIT1, DLG2, DLGAP2, ANKS1B, SHANK2, GRIN2A, ERBIN, NTRK3, CNKSR2, CACNG2, ABL2, DLGAP4

Column: elife-54224-supp2.xlsx-Sorted_P_0_05_FC_1_5_SYNGO-DOWN_POST
Caption: WT mice (p<0.05; fold change >1.5), as indicated by a volcano plot (Figure 4B; **Supplementary file 2**)  Details of the results of pTyr analysis
Genes (17): SHANK1, GRIN2B, DLG2, SHANK2, NTRK3, ERBIN, CDKL5, GIT1, GRIN2A, CNKSR2, LRRTM3, DLGAP4, ANKS1B, CACNG2, SYNGAP1, NETO1, ABL2
